Source: Rummagene, which extracts columns of genes from supplementary tables. Genes are given as human symbols even where the study used another organism, and not in the table's order.

Genes (18): CCL24 CXCL16 CX3CL1 CCL22 FLT3 CX3CR1 CCL1 FLT3LG CCL20 CCL3 CXCL3 IL10 IL13 CXCL10 CCL4 IL17A CCL2 IL4
Column: DataSheet_1.xlsx-Correlation_Matrix_Saline_Sham-Pearson_r; DataSheet_1.xlsx-Correlation_Matrix_Ethanol_Sham-Pearson_r; DataSheet_1.xlsx-Correlation_Matrix_Saline_TBI-Pearson_r; DataSheet_1.xlsx-Correlation_Matrix_Ethanol_TBI-Pearson_r; Table_1.docx-0-Gene
Caption: a cross-correlation analysis of the expression levels of the tested cytokines and chemokines ( **Supplementary Data File 1**)  Correlation matrices corresponding to Figures 1 , 2 . Correlation matrices to investigate possible correlation between cytokine and chemokine expression patterns within the treatment groups saline-sham (SS), ethanol-sham (ES), saline-TBI (ST) and ethanol-TBI (ET). A significant correlation in both ST and ET was detected between IL-19 and IL-17 (ST: p < 0.0001; ET: p < 0.0001), IL-19 and IL-23a (ST: p = 0.0011; ET: p < 0.0001), IL-19 and IFN-y (ST: p < 0.0001; ET: p < 0.0001), IL-17 and IL-23a (ST: p = 0.0002; ET: p < 0.0001), IL-17 and IFN-y (ST: p < 0.0001; ET: p < 0.0004) and between IL-23a and IFN-y (ST: p = 0.0011; ET: p = 0.0011). FLT3L was significantly correlated with FLT3 in the ET group, but not in the ST group (p = 0.0028). A significant correlation only in ET, but not ST, was detected between CCL2 and CCL1 (p = 0.012), CCL2 and CCL20 (p = 0.018), CCL3 and CCL1 (p = 0.0005), CCL3 and CCL22 (p = 0.049), CCL3 and CCL20 (p = 0.015), CCL4 and CXCL10 (p = 0.007), CCL4 and CCL20 (p = 0.044), CCL4 and CCL24 (p = 0.005). Data shown as correlation matrices with Pearson r coefficient and p-values for every correlation individually  Click here for additional data file

Paper: PMC8907149
